Paper: PMC8059806 (part 14 of 52)
Gene lists read by software from the paper's tables and supplementary files (Rummagene). Names were converted to human gene symbols, whatever the organism studied; row order is not kept.

Column: pone.0249406.s001.xlsx-1256-Unnamed_1
Genes (1269): ABCE1, ABCG4, ABHD8, ACADL, ACER3, ACO2, ACOT13, ACOT7, ACSS2, ACTA2, ACVR2A, ADAM12, ADAMTS6, ADAT2, ADCYAP1, ADD2, ADGRD1, ADGRL4, ADH5, ADK, AGO2, AGO4, AGPAT5, AHCTF1, AHCYL2, AK4, AKIRIN1, AKIRIN2, ALDH1A1, ALDH4A1, ALG6, ALOX5, ALS2CL, ANAPC5, ANGPTL4, ANK3, ANKH, ANKRD1, ANKRD27, ANKRD29, ANKRD39, ANXA1, ANXA11, ANXA3, AP1B1, AP1G1, APC, APOLD1, AQP4, ARCN1, ARFIP1, ARG1, ARHGAP18, ARHGEF16, ARHGEF7, ARL5A, ARL6IP6, ARLN, ARMC1, ARPC5, ARPP19, ARPP21, ARRDC3, ARSB, ASAP2, ASB12, ASB16, ASB5, ASCC1, ASGR1, ASH1L, ASPA, ASPH, ATG14, ATL1, ATOSB, ATP1A2, ATP1B4, ATP5F1A, ATP5F1E, ATP6V0A2, ATP6V1A, ATP6V1B1, ATP6V1E1, ATXN7L1, ATXN7L3, AZGP1, AZIN1, B3GNT5, BACE1, BAG4, BANF2, BATF3, BAZ1B, BBOX1, BCAP29, BCAT2, BCL2L2, BCL7B, BCO2, BET1L, BEX3, BHMT, BICC1, BIRC5, BLCAP, BLOC1S5, BLOC1S6, BNIP1, BNIP3L, BOD1, BOLL, BRAF, BRWD1, BSG, BTK, C1QTNF1, C1QTNF6, C2, C20orf96, C2CD2L, C2CD5, C3AR1, C9, CA13, CA5B, CAB39, CACNB3, CACYBP, CALCRL, CAMK2A, CAMK2D, CAMK2N1, CANX, CAPRIN1, CARMIL1, CARTPT, CASP9, CASQ2, CASR, CAST, CATSPERD, CAVIN2, CCDC127, CCDC137, CCDC3, CCDC50, CCDC69, CCDC8, CCDC85C, CCDC90B, CCL16, CCL3, CCL5, CCN5, CCNI2, CCNL1, CCNT2, CCSAP, CCT5, CD38, CD46, CD86, CD93, CDC25B, CDC42, CDC42BPG, CDC42EP1, CDC42EP2, CDKL1, CDNF, CDR2, CEACAM1, CELF3, CEMIP2, CEND1, CENPQ, CEP112, CEP250, CEP57L1, CERS3, CFAP144, CFAP97, CFL2, CHD1, CHD2, CHMP2B, CHMP6, CHRM4, CHRNA1, CHRNA4, CHST14, CITED4, CKAP2L, CLDN11, CLDN12, CLDN16, CLDN2, CLDN4, CLEC6A, CLN3, CLTB, CLU, CNEP1R1, CNIH1, CNOT4, CNPY4, CNTNAP1, CNTRL, COG3, COG6, COL11A1, COL13A1, COL18A1, COL26A1, COL5A3, COMMD8, COPS2, COPS7B, COPS8, COQ10A, COQ9, CORO1C, CORO6, COX10, COX14, COX7C, CPEB4, CPM, CPS1, CPSF3, CREB3L2, CREBRF, CREBZF, CRISP3, CRISPLD2, CROT, CSDC2, CSGALNACT1, CSNK1D, CSNK1G3, CSPG4, CSTF1, CTC1, CTCFL, CTNND1, CTSZ, CX3CR1, CXCL2, CXCL3, CXCR6, CYBB, CYP19A1, CYP2U1, CYP39A1, CYP4B1, CYP4V2, CYTH4, CYTIP, DAAM1, DAGLB, DAZAP2, DBF4, DBI, DBNDD1, DCP1A, DCX, DDAH1, DDN, DDX1, DEK, DENND4C, DENND5A, DET1, DFFA, DGKD, DGKE, DHRS12, DHX9, DIABLO, DIAPH2, DIP2B, DLG5, DNAH12, DNAI3, DNAJB11, DNAJC16, DNAJC19, DNAJC27, DNAJC6, DNASE1, DOLPP1, DOP1B, DPF1, DPT, DPYSL5, DSC1, DSG1, DSTYK, DTNA, DTX2, DUS4L, DYNLL2, DYNLRB1, E2F6, ECHDC1, ECPAS, EDEM1, EDEM2, EDNRA, EEF1E1, EEFSEC, EFNA3, EIF1, EIF2S1, EIF4G2, EIF4G3, ELF5, ELMO1, ELMOD2, EML5, ENPP2, ENPP4, ENSA, ENTPD8, EPB41L2, ERBB3, ERCC6L2, ERLIN2, ESM1, ESRP1, ETF1, ETFRF1, ETV5, EVC, EVI2A, EXT2, EXTL1, EXTL2, EYA4, F13A1, F2R, F2RL2, F3, F8, F9, FAABTP, FADS1, FAIM2, FAM114A2, FAM117A, FAM117B, FAM151B, FAM167A, FAM177A1, FAM3C, FAM78A, FANCI, FAP, FASTKD3, FBF1, FBLN5, FBXL2, FBXO36, FBXO39, FBXW11, FBXW5, FCER1G, FCHO2, FEM1C, FERMT2, FGB, FGD6, FGF2, FHIP2A, FHOD3, FITM2, FKBP5, FKRP, FLCN, FLNB, FLRT3, FN3KRP, FNTA, FOSL2, FOXO4, FOXP1, FRZB, FTO, FUBP1, FUT8, FYTTD1, FZD1, GADL1, GALC, GALNT14, GALNT16, GALNT6, GAN, GAR1, GAS2L1, GDAP1, GDAP1L1, GDE1, GDF10, GDPD2, GDPD5, GDPGP1, GEM, GEMIN8, GFI1, GGA1, GGA2, GHDC, GIMAP4, GIMAP7, GIN1, GINS1, GINS3, GJA5, GJC2, GKN2, GLDC, GLMN, GLO1, GLRX5, GLUD1, GLUL, GLYR1, GNAL, GNAT1, GNG10, GNG4, GNG7, GNGT2, GNS, GOLGA7B, GOLM2, GORAB, GOSR2, GPAM, GPAT4, GPM6B, GPR176, GPR62, GPR65, GPR68, GPX3, GPX5, GRAP, GRIA2, GSDMA, GSTA3, GSTA4, GSTK1, GTF2A2, GTF2F2, GTPBP1, GUCY1A1, GUCY1B1, GUCY2F, GYS2, H1-3, H2AX, H3-3A, HADHB, HAO2, HARS1, HARS2, HAS2, HBEGF, HCFC2, HIBADH, HK1, HLCS, HMG20A, HMGN4, HOMER2, HOOK3, HOXB4, HOXC4, HPCAL1, HPCAL4, HPS3, HSD17B12, HSD17B7, HSDL1, HSPA4, HTR2A, ID2, IFNAR2, IFT70A, IGF1, IGFBP3, IGFBPL1, IL12RB1, IL1RAP, IL20RB, IL2RA, IL2RG, IL34, IL4R, IL6R, ILDR2, IMP3, IMPA1, INIP, INSIG1, INTS4, IQCK, IRF6, ISLR, ISM1, ITGA11, ITGB1, ITGBL1, ITPR1, IVD, JMJD1C, JOSD1, KAT5, KBTBD2, KCNB1, KCNJ10, KCNJ2, KCNMB1, KCTD10, KCTD5, KCTD9, KERA, KHNYN, KIAA0408, KIAA1549, KIF17, KIF18A, KIF18B, KIF21A, KIF2C, KIF3B, KIF5B, KLF1, KLF5, KLF7, KLHL2, KLHL40, KPTN, KRAS, KREMEN1, KRT2, KRT222, KRT80, KRT81, KRT82, KRTDAP, L1CAM, LAMP2, LANCL1, LARS2, LBH, LCP2, LDLR, LGALS8, LHX5, LIAS, LIG4, LIN52, LIN7C, LIX1, LNP1, LNX2, LPAR2, LPO, LRATD1, LRATD2, LRIG3, LRP10, LRP2, LRPAP1, LRRC10, LRRC28, LRRC71, LRRC8C, LRRTM2, LSM5, LSS, LTA, LTB4R, LUM, LY75, LYG2, LYRM2, M6PR, MACO1, MAEL, MAFF, MAP2K4, MAP3K14, MAP3K7, MAP3K8, MAPK14, MAPK8, MAPK8IP3, MAPKAPK3, MARCHF2, MARCHF7, MARK1, MARVELD1, MASP1, MAT2A, MAT2B, MB, MBD2, MBLAC2, MBOAT7, MCAT, MCFD2, MDFIC, MDH1, MDM2, MECOM, MED14, MED20, MED21, MED30, MEIS1, MERTK, MEST, METAP1, METAP2, METTL14, METTL21A, MFAP4, MFNG, MFSD8, MGARP, MGST1, MGST2, MID1, MIEF1, MINDY1, MITF, MKS1, MLIP, MMP16, MMP19, MMP25, MMS19, MOB3A, MOB4, MON1B, MORC3, MORF4L2, MORN4, MOSPD1, MPEG1, MPHOSPH6, MPZL1, MPZL2, MRAS, MRPL14, MRPL44, MRPL51, MRPL53, MRPL54, MRPS21, MRS2, MRTFB, MSL1, MSMO1, MSR1, MTA2, MTARC2, MTFR1L, MTMR4, MTMR9, MTSS1, MTUS2, MUSK, MUSTN1, MYBL1, MYCT1, MYL1, MYO1B, MYO1C, MYO1D, MYOG, MYOZ3, NAALADL1, NACC1, NAP1L5, NAPG, NBEAL1, NCAPD3, NCBP1, NCBP2, NCEH1, NCK2, NDFIP1, NDFIP2, NDP, NEK3, NEK4, NEU3, NEURL2, NEUROD1, NFE2L1, NKX2-1, NLGN2, NOD1, NOP10, NPY1R, NQO2, NR2C2, NR4A1, NRBF2, NRIP3, NRSN2, NSL1, NSUN3, NTN5, NUDT13, NUP188, NUP43, NUTF2, NWD1, NXNL2, OAS2, OCEL1, OLR1, OMA1, OOSP1, OPALIN, OPN1LW, ORAI3, ORC2, ORMDL1, OSCAR, OSMR, OTC, OTUD4, OTULIN, P2RY1, P2RY13, P2RY2, P3H3, PABPC1, PADI1, PAK1, PALM2AKAP2, PANK3, PAQR8, PARP12, PATL1, PATZ1, PCBP4, PCDH18, PCGF2, PCGF5, PCMTD2, PCP4L1, PDCD6, PDGFRA, PDIA6, PDP1, PDSS2, PDYN, PDZK1, PEA15, PENK, PEX5, PEX5L, PEX7, PFKM, PFN2, PGAM1, PGAM5, PGGHG, PGK1, PGPEP1, PHACTR1, PHF11, PHF20L1, PHF5A, PHOSPHO1, PHYHIP, PID1, PIGB, PIGN, PIK3CG, PITX2, PKD2, PKIB, PKLR, PLA2G12A, PLAAT1, PLAT, PLCXD3, PLEKHB2, PLP1, PLPP1, PLXDC1, PMP22, PNKD, PNMA1, PNMA2, PNMA8A, PNPLA2, PNPLA8, PNRC1, POLDIP3, POLR3A, POLR3E, POLR3F, PON2, POU6F2, PPIL1, PPIL4, PPM1A, PPP1CB, PPP1R16B, PPP1R1B, PPP6R3, PPT1, PPY, PRAF2, PRCP, PRDM1, PRDX2, PRKAG3, PRKCG, PRKRA, PRKRIP1, PRLR, PRM1, PRNP, PRPF38A, PRPF39, PRPF4, PRR5L, PRSS35, PRUNE2, PSAPL1, PSMD1, PSME4, PTAFR, PTGDR, PTGER4, PTGES3, PTGS1, PTHLH, PTP4A3, PTPN1, PTPN11, PTPN9, PTPRJ, PTPRU, RAB12, RAB29, RAB2A, RAB33B, RAB37, RAB40B, RAB4B, RAB8B, RABGAP1L, RABL3, RAC1, RAC2, RAD1, RAD23B, RAD51D, RAG2, RALGAPA1, RALGAPB, RANBP10, RANBP3, RAP1B, RAP2A, RAP2C, RAPGEF2, RAPGEF4, RARA, RASA3, RASEF, RASL10A, RASSF1, RASSF2, RB1CC1, RBBP9, RBM22, RBX1, RCAN1, RCAN3, RCC1L, RCL1, RDH12, RDH13, REC8, REM1, RER1, RETREG2, RETSAT, REV3L, RFWD3, RFX2, RHOF, RHOJ, RHOU, RIC3, RIC8A, RILPL1, RIMS2, RIOK3, RIPK3, RIPOR1, RMI2, RMND1, RMND5B, RNF114, RNF115, RNF144B, RNF145, RNF175, RNF185, RNF186, RNF19A, RNF20, RNF217, RNFT1, RPA1, RPAP3, RPE65, RPL15, RPL36A, RPL4, RPP14, RPP25L, RPS15A, RPS26, RPS6KA5, RRAS2, RRBP1, RSPRY1, RSRP1, RSU1, RUNDC3B, SAE1, SAMD3, SARAF, SARS2, SART3, SASH3, SATB1, SCAMP4, SCARB2, SCFD2, SCN2A, SCN8A, SCO1, SCRN1, SDAD1, SDHAF1, SDHAF3, SDHC, SEC16B, SEC22B, SEC24A, SELE, SELENOT, SELP, SEMA4F, SEMA4G, SEMA6A, SENP3, SENP7, SERPINB10, SERPINB2, SERPINB9, SERTAD3, SERTAD4, SETMAR, SF3A1, SF3B1, SFRP4, SFXN2, SGCB, SGK1, SGK3, SGO1, SGPP1, SH3BGRL, SH3GL1, SHCBP1, SHF, SIK2, SIRT7, SIX1, SLC12A7, SLC13A1, SLC16A1, SLC16A13, SLC18A2, SLC1A4, SLC20A2, SLC25A26, SLC25A39, SLC30A2, SLC30A7, SLC31A1, SLC33A1, SLC35A2, SLC35A3, SLC35B2, SLC38A7, SLC39A14, SLC48A1, SLC49A4, SLC6A14, SLC6A7, SLC7A14, SLC7A8, SLC9A9, SLCO2B1, SMAGP, SMARCE1, SMC4, SMG7, SMPDL3A, SMPX, SNAI2, SNAP23, SNAPC1, SNAPC3, SNAPC5, SNCAIP, SND1, SNRPB2, SNRPF, SNX10, SNX16, SNX17, SNX18, SNX4, SOBP, SON, SORBS2, SORL1, SOSTDC1, SOX5, SP140L, SP3, SP7, SPAG11B, SPAST, SPIC, SPINT1, SPRY4, SPRYD4, SQOR, SRSF2, SRSF4, SRSF5, SRSF6, SS18, SS18L1, SSR2, ST13, ST7, ST8SIA6, STAC3, STARD13, STARD7, STAT2, STING1, STK32A, STK39, STMP1, STN1, STRN3, STX6, SUB1, SUMO3, SURF2, SUV39H2, SWAP70, SYNE2, SYNM, SYT11, SYT17, TACR2, TAF1C, TAF8, TARBP1, TBC1D20, TBC1D22A, TBC1D22B, TBC1D31, TBC1D5, TBC1D9B, TBK1, TBXA2R, TCF7, TCHP, TCP11L2, TDG, TEK, TEN1, TENT5D, TEX261, TFF3, TGDS, TGFBR2, TGM2, THAP6, THBD, THEM4, THY1, TICRR, TINAG, TIPE1, TIPIN, TK2, TLE3, TLR10, TLR4, TM4SF18, TM9SF3, TM9SF4, TMBIM4, TMBIM6, TMED10, TMED9, TMEM101, TMEM106C, TMEM109, TMEM138, TMEM140, TMEM143, TMEM144, TMEM14A, TMEM167B, TMEM168, TMEM170A, TMEM176A, TMEM185A, TMEM204, TMEM215, TMEM234, TMEM35B, TMEM41B, TMEM50A, TMEM50B, TMEM54, TMEM60, TMOD1, TMOD2, TMPRSS2, TMT1A, TNFRSF21, TNFSF13, TNFSF13B, TNFSF18, TNFSF8, TNK2, TNNC1, TNP1, TOM1, TOR1AIP2, TP63, TPSAB1, TRAPPC2L, TRAPPC3, TRIAP1, TRIB1, TRIM10, TRIM44, TRMT2A, TSC22D4, TSKU, TSLIG3A, TSPAN7, TTC14, TTC9, TUBAL3, TVP23A, TVP23B, TWIST2, TWSG1, TXNDC12, TXNIP, TYMS, UBA6, UBE2O, UBE2Z, UBE3D, UBOX5, UBQLN3, UCK2, ULK3, UNC5A, USP14, USP46, USP48, USP5, UTP15, VAMP1, VAPA, VASP, VAV2, VAV3, VCF1, VCL, VEZF1, VIP, VIPAS39, VMA21, VMA22, VPS26A, VPS36, VPS37A, VPS54, VTA1, WASL, WDR25, WDR36, WDR48, WHAMM, WIPF3, WWP2, XPO4, YBX3, YIPF2, YIPF6, YPEL2, YTHDF3, YWHAB, YWHAQ, ZBTB21, ZBTB44, ZBTB5, ZC3H15, ZC3HAV1, ZC4H2, ZCCHC10, ZDHHC3, ZFAND1, ZFAND5, ZFP36, ZFX, ZFYVE16, ZMAT4, ZMYM5, ZNF135, ZNF177, ZNF189, ZNF215, ZNF346, ZNF383, ZNF45, ZNF547, ZNF608, ZNF677, ZNF750, ZNF75A, ZNF830, ZPBP2, ZRANB3, ZSCAN12, ZZEF1

Column: pone.0249406.s001.xlsx-1256-Unnamed_2
Genes (1496): AADAT, AARD, ABAT, ABCA4, ABCC5, ABCD1, ABHD10, ABI3, ABR, ACAA1, ACAA2, ACBD4, ACSS2, ACTR1A, ACTR2, ACVR2A, ADAM10, ADAM19, ADAM23, ADAP2, ADCY6, ADGRD1, ADIPOR2, ADK, ADORA1, AGO2, AGPAT5, AIFM3, AK2, AK5, AKAP10, AKIP1, AKR1B1, AKT1, ALDH4A1, ALG6, ALKBH1, ALKBH8, AMT, ANAPC15, ANGPTL2, ANK3, ANKH, ANKRD49, ANPEP, ANTXR1, ANXA11, AOAH, AP1B1, AP1M2, AP1S1, AP1S3, AP3D1, APBA2, APOC3, APPL2, ARF1, ARF5, ARFGAP2, ARHGAP12, ARHGAP35, ARHGDIA, ARHGEF2, ARHGEF4, ARHGEF5, ARHGEF6, ARL4D, ARL5A, ARMC6, ARPC5L, ART1, ARVCF, ASAP1, ASB6, ASCC2, ASF1B, ATAD1, ATAT1, ATF3, ATG13, ATG14, ATG4A, ATOH8, ATP2A3, ATP5F1D, ATP6V0A1, ATP6V0A4, ATP6V0C, ATP6V0E1, ATP6V0E2, ATP6V1A, ATP6V1B1, ATXN7L2, ATXN7L3, AVIL, AVPI1, AXIN1, B3GALNT2, B3GALT2, B3GNT2, B4GALNT1, B4GALNT3, B4GALT1, B4GALT2, BAG1, BAZ1B, BBOF1, BCAN, BCAS4, BCAT1, BCKDHA, BCL2L1, BCO2, BET1, BIN3, BIRC5, BLOC1S5, BLOC1S6, BLVRA, BMP2K, BOK, BRD9, BRPF1, BRWD1, BTBD10, BTG1, BTG3, BUD23, C1GALT1C1, C1S, CA3, CABYR, CACNA1D, CACNB3, CALHM4, CALU, CAMK2N1, CAPN1, CAPN13, CAPN3, CAPN5, CAPNS1, CARNS1, CASKIN2, CASP3, CASQ2, CAST, CAV1, CAVIN1, CBFA2T2, CBR4, CBX6, CBY1, CCDC117, CCDC124, CCDC127, CCDC170, CCDC183, CCDC3, CCDC77, CCDC8, CCDC85C, CCDC86, CCDC89, CCDC9, CCKBR, CCNDBP1, CCNT2, CCR4, CCT7, CD151, CD1A, CD274, CD320, CD47, CD55, CD58, CD83, CD99L2, CDAN1, CDC27, CDC40, CDC42BPB, CDC42EP4, CDC42SE1, CDCA7, CDH16, CDH18, CDHR1, CDIPT, CDK18, CDK3, CDKN2B, CDO1, CDRT4, CDS2, CDYL, CEACAM19, CEL, CELA3B, CELF3, CELSR2, CEND1, CENPA, CENPI, CENPL, CENPM, CENPQ, CEP120, CEP20, CETN2, CFAP74, CGGBP1, CGN, CGREF1, CHAC1, CHD1L, CHD2, CHD5, CHERP, CHMP3, CHMP4A, CHMP7, CHRD, CHRNA1, CHST10, CHST2, CHURC1, CIDEA, CIDEB, CKAP2, CKS2, CLCN2, CLDN16, CLEC7A, CLIC2, CLIP1, CMTM6, CNKSR3, CNNM3, CNOT12, CNOT6, CNP, CNR2, CNTRL, COBL, COL3A1, COL6A1, COLGALT1, COMMD9, COPRS, COPS8, COQ10A, COQ4, COQ8A, COX19, COXFA4L2, CPEB4, CPLX3, CPM, CPNE6, CREB3L2, CREBL2, CREBZF, CRIPT, CRISPLD2, CRK, CRP, CRTC2, CSGALNACT2, CSN1S1, CSNK1D, CSNK1G3, CSPP1, CST3, CSTF2, CTCFL, CTDSP1, CTDSP2, CTNNB1, CTNS, CTSB, CTSC, CTTNBP2NL, CUEDC1, CUL2, CUX2, CXADR, CXCL17, CXCL3, CXCL8, CYB561A3, CYBB, CYP2R1, CYP2U1, CYP3A5, CYP4A22, CYP51A1, CYREN, CYTH4, CYTIP, DAAM1, DAGLB, DAPK3, DAPP1, DARS1, DAZL, DBN1, DBX2, DCAF12, DCAF7, DCLK1, DCP1A, DDIT3, DDN, DDX21, DDX49, DDX6, DENND2B, DENND5A, DEPDC5, DFFB, DGKA, DGKD, DIABLO, DIS3L, DKC1, DLG5, DLL4, DNAH12, DNAH9, DNAJC13, DNAJC18, DNAJC24, DNAJC27, DNASE1, DNASE1L2, DNM2, DNMBP, DOCK11, DOK2, DOLPP1, DPYSL5, DRGX, DSG1, DSG2, DSN1, DUS1L, DUSP10, DUSP18, DUSP3, E2F6, EBAG9, ECI1, ECPAS, EDEM1, EDNRA, EDRF1, EEF1A2, EEF2, EEFSEC, EFEMP2, EFNA1, EFNA4, EGFR, EHD1, EI24, EIF2S1, EIF3C, EIF4H, EIF5, ELAVL1, ELF3, ELMO2, ELOVL1, ELOVL5, EME1, EMX1, ENC1, ENDOV, ENPP4, ENTPD2, ENTPD5, EOGT, EPAS1, EPB41L5, EPM2A, EPO, ERAL1, ERBB3, ERCC6L2, ERG, ERLEC1, ERO1A, ESRRA, ESX1, ETFRF1, ETNPPL, ETV5, EVI5L, EXOC3L1, EXOSC10, EZH1, EZR, F11R, F2R, F2RL2, FA2H, FAABTP, FADS2, FAM117A, FAM117B, FAM120C, FAM167A, FAM168B, FAM234A, FAM3A, FAM91A1, FARP1, FBLIM1, FBRS, FBXL15, FBXL8, FBXO10, FBXO2, FBXO36, FBXO47, FBXO6, FCGR3A, FGD1, FGF13, FGFR1, FHOD1, FIBIN, FITM2, FLII, FLNA, FLVCR2, FMO2, FN3KRP, FNBP1L, FOLH1, FOSL2, FOXP1, FRMD6, FRMD8, FSCN1, FSTL1, FSTL3, FTCD, FTO, FTSJ1, FUT1, FUZ, FYN, GAB1, GAD1, GADD45B, GALNT16, GALNT6, GALNT9, GAN, GAS2, GAS2L1, GASK1B, GATA2, GATAD2A, GBA3, GBP6, GCDH, GDAP1, GDAP1L1, GDI2, GDPD5, GFAP, GFER, GFOD2, GFPT2, GFRA1, GGA2, GGA3, GGCX, GINS4, GJA5, GLIPR2, GLO1, GLS2, GLT8D1, GMCL1, GNAI2, GNG7, GNPDA2, GNS, GOLGA7B, GOLGB1, GOLM2, GOLPH3, GOSR2, GPA33, GPAM, GPATCH4, GPD1, GPHN, GPN1, GPR17, GPR176, GPR68, GPX3, GPX5, GPX7, GRB10, GRIA2, GRK1, GRK6, GRWD1, GSN, GSTK1, GSTM1, GSTM2, GUCY2F, GYG2, H1-0, HAAO, HACD3, HADH, HADHA, HAND1, HASPIN, HAUS5, HBE1, HBEGF, HBP1, HCLS1, HDAC1, HDAC7, HDAC8, HDHD2, HEMK1, HEXD, HEY2, HGS, HIRA, HLX, HMBS, HNRNPU, HNRNPUL1, HOMER1, HOOK2, HORMAD1, HOXA5, HOXB9, HP1BP3, HPCAL4, HPS1, HR, HRAS, HSD11B2, HSDL1, HSPA13, HSPA4, HSPB8, HSPBAP1, HSPBP1, HTR4, HTR5A, HYKK, ICE1, ICE2, IFFO1, IFI27, IFI35, IFT140, IFT46, IGDCC3, IGF2BP3, IGFBP4, IGFBP5, IGSF11, IHH, IKBKB, IKZF2, IL10RB, IL1A, IL1B, IL1RAP, IL22RA1, IL37, IL6, IL6R, ILDR1, ILDR2, IMPACT, IPO11, IQGAP1, IRAG1, IRF1, ITCH, ITGA2B, ITGA3, ITGAE, ITGB1, ITM2C, ITPKA, ITPR2, ITPR3, ITSN2, IYD, JAG1, JAM3, JMJD1C, JMJD7, JPT1, JUP, KANK4, KAT7, KCND1, KCNIP2, KCNJ10, KCNMB1, KCNMB4, KCNRG, KCTD15, KCTD20, KCTD5, KIAA0319L, KIAA0753, KIAA0930, KIF16B, KIF23, KIF3B, KIF5C, KLHL20, KLHL21, KLHL29, KLHL40, KLHL5, KLHL7, KLHL8, KLK6, KMT5A, KNOP1, KRT1, KRT4, KRT6A, KRT78, KRT80, KRTAP10-8, L2HGDH, LAMC1, LAMP2, LANCL1, LANCL2, LAPTM4A, LARS2, LCORL, LDB3, LDLR, LEP, LFNG, LGI4, LHFPL2, LHFPL4, LHX3, LHX9, LIAS, LIF, LITAF, LIX1, LMO4, LNX2, LONP2, LOX, LOXL4, LPAR2, LRBA, LRIF1, LRRC63, LRRC7, LRRC71, LRSAM1, LSS, LYPD1, LYRM4, LZTS3, MACO1, MACROH2A2, MAFF, MAGED4B, MAGT1, MAL2, MAN2A2, MANBAL, MAP2K1, MAP2K3, MAP2K4, MAP3K11, MAP3K4, MAPK14, MAPK8IP1, MAPK8IP3, MAPKAP1, MAPKAPK3, MAPRE3, MARCHF2, MARVELD1, MASP1, MAT2A, MAVS, MBLAC2, MBNL2, MBOAT1, MC4R, MCAT, MCRIP2, MCRS1, MDFIC, MED10, MED19, MED22, MED9, MEOX2, MESD, METAP1, MGRN1, MGST2, MICAL1, MICAL2, MICALL1, MICU1, MID1, MIEN1, MIER1, MKX, MOCS3, MON1B, MORF4L2, MPZL1, MRAP2, MRAS, MRE11, MROH6, MRPL17, MRPL34, MRPL49, MRPL53, MRPL54, MRPS12, MRPS18A, MSMO1, MSN, MSRA, MT3, MTA1, MTARC2, MTDH, MTFR1, MTMR11, MTMR3, MTMR6, MTMR7, MTMR9, MTSS1, MVB12A, MVD, MYBL2, MYH14, MYO10, MYO18A, MYO1D, MYO9B, MYOD1, MYOG, MYOZ3, N4BP2L1, NAA15, NAA50, NACC1, NAP1L4, NAPB, NAPG, NAV1, NCAN, NCK2, NCKIPSD, NCOA4, NDEL1, NDOR1, NDRG1, NDUFAF6, NECAB2, NECAP2, NECTIN4, NEDD1, NEO1, NFATC1, NGLY1, NHERF4, NHLRC2, NIN, NIPAL2, NIPSNAP2, NKX2-3, NKX2-5, NLGN2, NMT2, NOD2, NOL6, NOP10, NOXA1, NPC2, NPHP4, NPY1R, NR1I2, NR5A1, NRAS, NRIP3, NSD3, NSFL1C, NT5C3A, NTN4, NTRK2, NTSR2, NUCKS1, NUDT16L1, NUDT9, NUMA1, NUMBL, NUSAP1, NVL, OAZ2, OCRL, OGDH, OLFML3, OOEP, ORC6, OSBPL7, OTOP3, OTUB2, P2RX3, P2RY2, P3H1, PACSIN1, PAQR3, PAQR8, PARP16, PARP9, PATJ, PATZ1, PC, PCBP4, PCCA, PCDHGC3, PCED1A, PCGF2, PCGF5, PCMTD2, PCNA, PCNT, PCYT2, PDCD4, PDE3B, PDE6A, PDGFD, PDGFRB, PDHA1, PDK2, PDK3, PDK4, PDSS2, PDXDC1, PEF1, PEG10, PEMT, PEX11A, PEX14, PEX6, PFN2, PGAP4, PGF, PGK1, PGM2, PGM5, PGPEP1, PGS1, PHACTR1, PHF21A, PHF23, PHTF2, PI3, PI4K2A, PIDD1, PIGY, PIK3C3, PIK3CG, PIM2, PIM3, PINK1, PIP5K1C, PIPOX, PISD, PITRM1, PLA2G2A, PLBD2, PLCB3, PLCD1, PLCXD3, PLEKHA6, PLEKHD1, PLEKHF2, PLEKHG5, PLEKHJ1, PLEKHM2, PLIN1, PLIN2, PLP2, PLPP7, PLPPR2, PLSCR3, PLSCR4, PLTP, PLXDC1, PLXNB2, PMM2, PNPLA7, PNPO, PNRC2, PODXL, POFUT2, POGK, POLG, POLR1F, POLR2M, POLR3A, POLR3H, POR, POU2AF1, POU6F2, PPCS, PPIE, PPIL1, PPIL4, PPIP5K1, PPM1H, PPME1, PPP1R10, PPP1R13L, PPP1R16B, PPP1R1B, PPP1R8, PPP2R3A, PPP2R5C, PPT1, PREB, PRELID2, PRELP, PRKACB, PRKCG, PRLR, PRMT8, PRND, PRP4K, PRPF38A, PRPF38B, PRPSAP1, PRR5L, PRRX2, PRUNE1, PRXL2C, PSEN2, PSME4, PTAFR, PTCD2, PTDSS1, PTGIS, PTH, PTK7, PTPA, PTPN12, PTPN7, PTPN9, PTPRA, PTPRM, PTPRS, PTTG1IP, PUM1, PUSL1, PXDC1, PYGB, QDPR, QPCTL, QSOX1, RAB15, RAB26, RAB28, RAB2B, RAB35, RAB3GAP2, RAB5C, RAB6B, RABGAP1, RAD1, RAD21, RAD51, RAD51D, RAD9A, RALB, RALGAPB, RANBP10, RAP1B, RAP1GAP, RAP2B, RAPGEF2, RARG, RASA2, RASIP1, RASSF1, RASSF2, RASSF5, RAVER1, RAX2, RB1, RBFA, RBL1, RBM43, RBPMS2, RCAN1, RCSD1, RECQL4, REEP2, REEP3, RELCH, RER1, RETSAT, REV1, RFC2, RFFL, RFWD3, RFX1, RFX2, RFX4, RFX7, RGS14, RGS19, RGS2, RHBDD1, RHOB, RHOF, RHOG, RHOJ, RHOU, RHPN2, RIC3, RIC8A, RICTOR, RILPL1, RILPL2, RIOX1, RIPOR1, RMND1, RMND5B, RNASEL, RNASET2, RND1, RNF138, RNF144B, RNF19A, RNF216, RNF217, RNF4, RNF44, RNFT1, ROPN1L, ROR2, RP2, RPF1, RPH3A, RPH3AL, RPP25L, RPS6KA1, RRN3, RRP12, RSRC2, RUSC2, RYR1, S100B, S100G, S1PR1, SACK1D, SALL2, SAMD12, SAP130, SARM1, SBDS, SBNO2, SBSPON, SCAMP5, SCD5, SCFD2, SCIMP, SCN1B, SCN2A, SCN4B, SCO1, SCRN1, SDAD1, SDF2L1, SDR16C5, SEC11A, SEC31B, SECTM1, SEH1L, SELENON, SELPLG, SEMA4F, SEMA4G, SEMA6D, SENP2, SEPTIN6, SERINC2, SERP1, SERPINA5, SERPINB2, SERPINB5, SETMAR, SFRP1, SFTPB, SGCA, SGK3, SGSM1, SGSM2, SGTA, SH2D4B, SH2D6, SH3BP4, SHARPIN, SHC1, SHISA2, SHMT1, SHPK, SIDT2, SIK2, SIRAL2, SIX1, SLC10A1, SLC10A3, SLC11A2, SLC12A6, SLC16A3, SLC17A5, SLC17A9, SLC22A5, SLC25A30, SLC25A34, SLC25A38, SLC25A39, SLC25A44, SLC29A1, SLC2A1, SLC2A4RG, SLC30A7, SLC31A1, SLC33A2, SLC35A1, SLC35A3, SLC35A4, SLC35A5, SLC35F5, SLC38A10, SLC38A7, SLC39A1, SLC39A13, SLC39A14, SLC39A9, SLC40A1, SLC44A2, SLC46A1, SLC48A1, SLC4A7, SLC5A10, SLC5A12, SLC6A12, SLC75A1, SLC7A8, SLC8B1, SLC9A9, SLCO2B1, SLMAP, SMAD5, SMAGP, SMARCA2, SMG5, SMG7, SMOX, SMPD3, SNAI1, SNAP47, SNF8, SNTA1, SNTB1, SNX16, SNX18, SNX4, SNX9, SORL1, SOX10, SOX5, SP140L, SP7, SPARC, SPATA13, SPATA2, SPC24, SPDEF, SPECC1L, SPG11, SPG21, SPG7, SPI1, SPIN1, SPNS3, SPON1, SPP1, SPSB1, SPSB2, SPTB, SQSTM1, SRPK3, SRSF10, SRSF6, SSH3, SSX5, ST13, ST3GAL6, ST7L, ST8SIA3, ST8SIA4, STAG3, STARD7, STAT3, STC1, STIM1, STK17A, STK38, STK38L, STMN3, STOM, STPG1, STRA6, STX4, SULT4A1, SUMF1, SUMO1, SUMO3, SUSD2, SV2A, SV2B, SVIL, SVOP, SWAP70, SYNDIG1, SYNDIG1L, SYNE2, SYNGR2, SYNM, SYP, SYT11, SYT13, SYT5, TACR2, TADA3, TAF8, TAGLN3, TAL1, TAMALIN, TAX1BP3, TBC1D1, TBC1D10C, TBC1D20, TBCEL, TCAF1, TCAF2, TCEA2, TCEANC2, TCTA, TDP2, TDRD6, TEC, TELO2, TENT4A, TENT5D, TERF2, TEX14, TEX261, TFB1M, TFEB, TFF3, TFR2, TGFBR2, TGM2, THAP2, THAP6, THG1L, THOC3, THOP1, THRA, THSD7A, THTPA, THUMPD2, THY1, TIGAR, TIMM22, TIMM44, TIMM50, TJP2, TM9SF4, TMBIM1, TMBIM6, TMC6, TMCC2, TMED1, TMED3, TMEM109, TMEM119, TMEM125, TMEM129, TMEM139, TMEM143, TMEM150A, TMEM161A, TMEM170A, TMEM176B, TMEM178A, TMEM179B, TMEM182, TMEM184A, TMEM203, TMEM222, TMEM229B, TMEM25, TMEM250, TMEM38A, TMEM51, TMEM52, TMEM59L, TMEM63A, TMEM79, TMEM98, TMOD1, TMOD2, TMPRSS2, TMSB4X, TNFSF8, TNK2, TNNI3K, TNS4, TOM1, TOM1L1, TOMM34, TOMM40, TOX4, TP53, TPD52L1, TPM2, TPM3, TPPP3, TPSAB1, TRA2B, TRAF4, TRAF7, TRARG1, TRAT1, TRIB3, TRIM11, TRIM2, TRIM29, TRIM31, TRIM36, TRIM44, TRIM45, TRIM47, TRMT10A, TRMT10B, TRMT1L, TRNT1, TRPM7, TSEN15, TSKU, TSPAN14, TSPAN15, TSPAN8, TSPYL1, TSPYL4, TSR2, TTC19, TTC3, TTC9, TTLL11, TTYH1, TUBB, TULP3, TWIST2, TWSG1, TXNRD1, TYK2, UBE2B, UBE2D4, UBE2G1, UBE2Q2, UBL4B, UBR7, UBTD1, UFD1, UHRF1, UNC13D, UPB1, UQCC1, URGCP, USF1, USO1, USP11, USP12, USP20, USP22, USP30, USP4, USP47, UTP11, UTP14A, VAMP1, VAMP3, VAT1, VAT1L, VAV2, VAV3, VILL, VIM, VIPAS39, VIPR1, VKORC1, VMA12, VMA21, VMAC, VOPP1, VPS26A, VPS41, VSIG4, WASF2, WASF3, WDFY2, WDFY4, WDR48, WDR81, WIPF1, WNK4, WNT11, WRN, WTIP, XKR8, XPO1, XPO7, YEATS2, YPEL1, YTHDF3, ZACN, ZAP70, ZAR1, ZBTB44, ZBTB9, ZC3H10, ZC4H2, ZCCHC3, ZDHHC9, ZFAND1, ZFP36L1, ZFYVE27, ZGPAT, ZMYND11, ZNF135, ZNF148, ZNF177, ZNF189, ZNF2, ZNF266, ZNF341, ZNF362, ZNF420, ZNF500, ZNF554, ZNF566, ZNF583, ZNF688, ZNF691, ZNF740, ZNF75D, ZSCAN12, ZZZ3
